Paper: PMC10709149
Source: Rummagene, which extracts columns of genes from supplementary tables. Genes are given as human symbols even where the study used another organism, and not in the table's order.

Column: 41556_2023_1296_MOESM3_ESM.xlsx-Supplementary_Table_5-linked_Gene
Caption: First, we used bisulfite amplicon sequencing to optimize M.CviPI treatment (Extended Data Fig. **1**)  Supplementary Table 1: List of primers used for cloning, 3DRAM-seq, MPRA and qPCR. Supplementary Table 2: Quality control metrics for 3DRAM-seq, RNA-seq and MPRA. Supplementary Table 3: Cell-type-specific DARs. Supplementary Table 4: Dynamic epigenome remodelling at transposable elements. Supplementary Table 5: Cell-type-specific MPRA in human cerebral organoids
Genes (872): RASD1, TNS3, BCL11B, PRKG1, CHST15, CYYR1, GINS4, TMEM196, HIVEP3, DNM3, ENOSF1, PDLIM3, DCC, AUNIP, SPR, ARFGEF3, HMGA2, COL9A1, KCNH7, PGBD5, ADM2, NTRK2, DMTN, SEMA5A, LPL, FAM241B, SNCG, SASH1, PCSK9, TTR, PTBP3, TUBB6, C1orf54, FGFR2, SH2D3C, GREM2, SULF2, LRRC7, VEPH1, EBF2, ERMAP, SMIM18, MOCOS, LTBP1, NSUN7, VCAM1, FOXM1, AXL, TNFRSF19, CKS2, ALPK1, SYNDIG1, POC1A, RFC2, SLC17A6, IFITM2, SLC8A2, MITF, NPTX2, SGSM1, CELSR3, CCSAP, ASF1B, KLF7, SLITRK1, DLX1, SCG3, SNAP25, FAM149A, NR2E1, CLDN6, ARL4D, TP53I11, MYBL2, CNTNAP2, NICOL1, SYNGR3, ADAMTS9, CABP7, KCNJ10, MCM10, MFGE8, KLHL29, PGAP1, MRC2, MCM4, PDZD7, PBXIP1, PLSCR1, RGS10, HVCN1, RMI2, MDGA1, SMIM3, METAP1D, COL11A1, MYO1E, NEUROD1, RBFOX2, MYRF, TBC1D30, EPB41L1, NRN1, CCSER1, YPEL4, PRDM5, NMNAT2, NGFR, LMO2, CKMT1B, PALMD, E2F7, NPTX1, MTHFD1L, CCNE2, SOX11, LHX9, SEZ6L2, PSAT1, PHYHIP, MASTL, ACADL, RUNX1T1, CPEB4, CNTN3, ERC2, KIAA1217, PLPPR1, WSCD1, CACNA1E, LAMP5, FAM110A, EDIL3, CACNA1G, CELF5, DNMBP, VWA5A, CD82, CORO2B, NRSN1, GSTM4, GALNT18, ZBTB16, CRABP1, LRRC55, TROAP, GPC2, PCP4L1, SHMT1, APOL2, FSTL5, RCAN1, STX1A, SOSTDC1, GNG12, FGFBP3, RDH10, TK1, NEDD4, PPP1R3B, EFCAB11, TEX26, NEFL, SYT16, TAGLN3, TRIM62, STOX1, TNFAIP2, PDPN, BHLHE22, SHROOM3, ADAMTS5, KIF18B, FUT1, KCNJ5, GALP, ADHFE1, KANK4, CCN2, ACOT7, LRP4, SYN1, PMAIP1, AIF1L, RBFOX3, HES5, SUSD4, SAMD4A, ZFP36L2, BCAN, GPC4, ACSS1, PLCL1, HTRA1, INA, GNG8, NFASC, IFI44L, CLSPN, CMTM8, CAPN14, DSG2, FSTL1, NXPH4, CCDC150, SYPL1, COL22A1, LZTS1, NALF1, SDS, FAM181B, TAC3, CHAF1B, S100A6, SLC12A8, TMC2, CNTN2, ATP8A2, STMN2, CHODL, KCNJ6, OTOS, SP8, QKI, RREB1, PRDM16, MCAM, NELL2, NRCAM, THSD7B, IMPA2, PLPP3, CPNE7, FOXN4, PCSK2, GMIP, UBE2QL1, PCDH9, SERINC5, TRPC4, PRELID2, DGKI, SV2C, CDK5R1, BOC, DTL, ZFP36L1, ARL4C, WDR76, LRTM2, SH3BP5, ACTA1, TMEM151B, PTN, FGFRL1, ARPP21, CEMIP, GINS1, LRIG3, HK3, ANKRD55, SMAD3, WDR62, KIF23, TMEM229B, ASXL3, PYGL, PRMT8, CDCA8, SLC2A4, PLEKHA6, PTTG2, FAT1, FAM89B, UBE2C, TNC, SCIN, TMTC1, EPCIP, CENPM, MGST1, CBFA2T3, RASGEF1B, NR3C1, SLCO5A1, CLXN, SFRP1, RTKN2, TNFRSF21, POU3F1, RUNDC3A, SLC1A2, TMEM88, BRCA1, YAP1, TSPAN13, SLC2A12, SLC24A2, PCNA, C1orf115, FAM111B, FOXO6, UNC5A, ANG, MCUB, LDB2, ABHD3, SBK1, ELAVL4, RTN1, PLAT, GDPD5, EPHB1, HEY2, NDST3, MPP3, VEGFC, NOL4, CEP55, PREX2, VSTM2L, KCNK3, ZEB2, LDLRAP1, MCM2, GABRB3, TRIP13, CORO1A, RAB29, TP53, MMS22L, DNAI1, GLI3, COL27A1, CNR1, HSD17B6, KIF21B, ABCG1, TIMP3, PIMREG, SLC38A3, KDM6B, SGO1, CHRNA3, DIRAS3, NOTCH3, ANGPTL1, STXBP1, SEMA6D, KLHL32, SCRT2, RELN, EPB41L3, GLRX, RGS4, HID1, XRCC2, ALDH1L1, SALL1, MFNG, YBX3, BRSK2, INKA2, NPY, NCAPG, KCNB1, CDKN3, SHB, CHST8, IQGAP3, TNFRSF10D, EBF3, CARMIL3, DOCK1, IFIT1, ITGA6, PKN3, SMIM10, HPCAL1, SVOP, PRKG2, AKAP6, ANK3, CORO7, GRB14, BICC1, INSM1, DZIP1L, NOD1, ERBB2, CADM3, PDGFRB, DCLK1, PPARGC1B, LRATD2, ARHGEF3, SPAG5, BEND4, GADD45G, APOLD1, NSG2, NEUROD2, CLMP, CRB2, MYO3A, CLU, DNAH11, GEM, PLAUR, GPR162, B3GAT2, PLXNA2, BIRC5, FBLL1, FOS, SOX9, NRXN1, SLIT1, ISLR2, ELMOD1, TBR1, SOX2, PTPRN, RHOU, SCGN, CHTF18, SLC35F1, BUB1, TCIM, GXYLT1, NRARP, C21orf58, RIPOR2, ZFHX4, NEUROD4, LIFR, APOL4, MCM5, LAMC2, DCLK3, SOX1, LBH, STK3, CYP26B1, ZC3H12A, FBXO41, CHST3, SST, MOB3B, LRRN3, RRM2, NAPB, CACNG5, CLVS1, GALNT17, PRIMA1, HSD11B2, CRMP1, SCAMP5, XYLB, BICDL1, F3, IL17RA, CIP2A, SYT7, MCM6, ACOT9, RAMP1, DENND1A, SOX4, TIMP1, PLK1, LRRC17, TMEM221, PTTG1, WWC2, TACC3, CD58, PSD2, CSGALNACT1, GPRIN1, KIF24, CTNNAL1, ENC1, DISP2, CASQ1, SERPINB6, PRICKLE1, ABHD14B, DOCK4, SYT4, NTS, F12, SPNS2, CSRNP3, MLC1, HEG1, EBF1, SLA, MGME1, TPX2, SCN3A, CDCA7L, DNAJC12, CPLX2, RXFP4, CHAF1A, SALL3, CELSR1, PALD1, FHDC1, MEGF10, NEK2, CENPU, MCM3, TMEM130, OAF, TOX, SCG2, ARC, FGFR1, TGFBR2, LHFPL4, EXO1, SLC22A23, BLID, CORO2A, SCN3B, PARPBP, PCLO, ACHE, CNMD, SCARF1, SRRM4, ESPL1, PRR11, TNS1, EAF2, PLEKHA7, SLC12A4, ABCB9, LRRC1, P3H4, LRR1, CCDC102A, DSN1, CDKN2D, PRTG, CLMN, PDE4D, ITPKB, ZNF521, KIF3C, NSG1, BLM, TMEM169, C2orf72, XRCC3, STK32A, SRRM3, SAMD3, SYT1, TMEFF2, KIF19, CCL2, BST2, SMO, AMER3, LAMB2, HOMER1, SLC25A13, EOMES, ANXA5, NEFM, CSRP1, ST18, IGFBPL1, IQGAP2, XKR7, CREB5, AKAP5, CENPO, TCF7L2, PACSIN3, KCNH3, PUS7, OCA2, DEPP1, CACNA1B, MAPT, GNG3, RILPL2, THSD4, CDC45, OCIAD2, RBP1, LINGO2, ANLN, N4BP2L1, EPDR1, HES1, NFATC4, NCAPG2, ROR2, CELF4, C7orf33, CHRNB2, CHEK1, TTYH1, ITGA2, DUSP6, SIX3, ATP1A3, ENKUR, METTL1, PPARGC1A, MAPRE3, PDE1C, ETV5, NHLH2, RPS6KL1, RPE65, EML6, STON1, KIAA0319, SPC24, ABCC4, ACMSD, FANCA, GINS2, AP3B2, CYP4X1, PPP1R17, HMGB2, CAMK2B, GPR12, HAP1, RGS17, LIPG, PTPRN2, DISP3, FABP6, MYT1L, RFX4, TTC23, LYPD6B, ADGRL3, DSCAM, FBXO32, WNT7B, KIFC1, GRAMD1C, IGDCC3, ART5, APOBEC3C, ABTB2, PLXNA4, CAMKV, SLC1A3, UNC79, TES, EPHA2, CNIH2, NPAS3, MEF2C, HECW1, CDKN1C, GAS2L3, CABCOCO1, BMPR1B, SLC2A10, RNF152, ANKRD29, LAMA1, SSTR2, TRIM56, LFNG, NOG, CPNE2, E2F1, PTPRU, LOX, PRKD1, SMC4, REST, RIBC2, LPAR1, CACNA2D1, CXADR, GTSE1, TMEM63A, HEY1, WEE1, CDH12, TCF19, LHX5, KIT, KCNB2, RAB32, EYA2, GPR156, BRCA2, CDO1, PLEKHG1, CDH23, E2F8, KRT18, ACP4, MAB21L1, MBOAT1, RAD54L, ARID3C, CNGB1, KIF14, RBM24, SGO2, VSTM2B, FDXR, TLCD3B, NR1I3, ABHD15, CDK2, ONECUT2, FZD8, VSIG10, SDK2, RAB31, FAM78B, SLC6A1, FAM107A, SEZ6L, GOLGA7B, CKS1B, LIX1, DDX60L, AK7, TANC1, ERICH5, SPOCK2, FAM114A1, PLSCR4, CDC42EP3, UNC80, KIF12, ELAVL2, PRDM8, LIMCH1, PCLAF, FBLN2, MAP2, ZGRF1, WWTR1, AKR1C1, ID4, CSPG5, SLC22A15, NRP2, VIM, MAP3K8, OXTR, SPC25, AURKB, GATM, AMER2, CDC20, GRIP2, DSCC1, MOXD1, DLL4, RHOC, PLS3, KIF2C, GNG2, SUGCT, CBLN1, CKAP2L, C5, SLC4A4, OLFM1, CREG2, CYB5R5, TMPRSS5, SOX21, FABP7, RAB3C, PPFIBP2, PSTPIP2, UTRN, SYT13, ABRACL, ZNF385D, PDE2A, DHRS3, HSD17B14, MYOZ3, NYAP2, TMEM63C, ACBD7, CCNB2, TCF7L1, CDHR2, E2F2, ACTL6B, COTL1, NFIA, NEUROD6, PXDC1, TMEM74, MDFIC, SEZ6, POGLUT3, KIF26B, EPS8L1, FBXL7, ABLIM1, EPHA10, CDCA7, SYNPR, KCNH2, TRIM5, CHGA, GAP43, SHTN1, PROM1, TMEM100, S1PR1, CCN1, SDC1, NPTXR, AFAP1, SSTR1, POU2F2, DRAXIN, CLSTN2, PLEKHB1, SLC6A9, RAB11FIP4, LRRC3B, MYT1, BUB1B, TNFRSF13C, NRP1, PTGFRN, PDGFD, FBN2, AEN, DRC8, THRA, RGMB, FILIP1, C2orf66, CLDN10, SULT4A1, LRRTM3, ASIC1, PLA2G3, MAML2, GABBR2, TYMS, CASP7, ZFPM2, AFF3, SLC29A3, GAS1, CELF3, BRINP2, MDFI, GLIPR2, GRIK1, PTPRO, MT3, CDC6
